Paper: PMC7220941 (part 2 of 2)
Gene lists read by software from the paper's tables and supplementary files (Rummagene). Names were converted to human gene symbols, whatever the organism studied; row order is not kept.

Column: 41598_2020_64431_MOESM8_ESM.xlsx-WS_E_100_genes_in_RefC_SupFig5-Unnamed_11
Caption: Supplementary Table 7
Genes (93): AREG ATF3 BIRC3 BTG3 CCL2 CCL20 CCL4 CCNL1 CCRL2 CD69 CD83 CDKN1A CSTF1 CXCL2 CXCL3 DDIT4 DNAH17 DUSP2 EGR1 EGR3 EHD1 EPM2AIP1 EREG ETS2 EXOSC4 F3 FFAR2 FOSB FOSL1 G0S2 GADD45B GEM GLA GPR4 HAS1 HBEGF ICAM1 IL1B IL1RN IL23A IL6 INHBA ISG20L2 JOSD1 KLF10 KMO LAMB3 LDLR LIF LYPD3 MAFF MAP3K8 NABP1 NFKB2 NFKBIE NLRP3 NR4A1 NR4A2 NR4A3 NUP98 NXT1 OLR1 OSM OXSR1 PFKFB3 PHACTR1 PHLDA1 PHLDA2 PLAU PLIN2 PLK3 PPIF PPP1R15A PTGS2 PTX3 RALGDS SERPINB2 SERPINB9 SIK1 SLC35A2 SLC39A8 SLC7A5 SOCS3 STX4 TMEM185B TNF TNFAIP3 TRAF1 TRIB3 VEGFA XBP1 ZNF165 ZNF668

Column: 41598_2020_64431_MOESM8_ESM.xlsx-WS_E_100_genes_in_RefC_SupFig5-Unnamed_13
Caption: Supplementary Table 7
Genes (97): AKAP12 ALDH1A2 ARC AREG BAMBI BCAT1 BCL2A1 BMP2 BMP6 BTG1 CCL20 CCL5 CCN1 CLCF1 CXCL1 CXCL2 CXCL3 CXCL5 DIXDC1 DNAAF1 DRC9 DUSP2 DUSP4 EDN1 EFNA1 EGR3 EGR4 EHD1 EREG F3 F5 FERMT2 FJX1 FOS FOSB G0S2 GADD45B GEM GPR132 GPRC5A GREM1 HBEGF HES1 HEY1 IDO1 IL12A IL12B IL1B IL23A IL2RA IL36G IL6 INHBA INSM1 ISG20 KANK1 LIF LRRC32 MAMLD1 MET MMP1 MMP10 MMP19 NDP NPTX2 NR4A1 NR4A2 NT5E OSM PCDH9 PDE4B PPBP PTGS2 REL RGS2 RRAD RUBCNL SERPINB2 SERPINE2 SLCO4A1 SPINK1 SPRY1 TAC1 TM4SF1 TNC TNF TNFAIP3 TNFAIP6 TNFRSF9 TNFSF14 TNFSF15 TNFSF9 TPBG TRAF1 TREM1 TSC22D1 XCL1

Column: 41598_2020_64431_MOESM8_ESM.xlsx-WS_E_100_genes_in_RefC_SupFig5-Unnamed_14
Caption: Supplementary Table 7
Genes (94): ABTB2 ADM AMPD3 ATP2B1 BIRC3 CCL20 CCL4 CCL5 CCR7 CCRL2 CHST2 CKB CLCF1 CSF3 CXCL1 CXCL2 CXCL3 CXCL8 DENND4A DNAAF1 DUSP1 DYRK3 EBI3 EDN1 EHD1 EREG ETS2 G0S2 GADD45A GCH1 GFPT2 GNAI1 GPR132 HCAR3 HEY1 HIVEP2 ICAM1 ICAM4 IER3 IL10 IL15RA IL1B IL23A IL36G IL6 IL7R INHBA IRF1 JAG1 KANK1 KDM6B LIF MAP3K8 MARCKS MGAM MMP1 MSC N4BP2L1 NBN NFKB1 NFKB2 NFKBIA NR4A3 PSTPIP2 PTGER4 PTGS2 PTX3 RAPGEF2 REL RNF19B RRAD SDC4 SERPINB2 SERPINB9 SLC1A2 SLC2A6 STAT4 STK17B STK26 TCHH TFPI2 TJP2 TNF TNFAIP2 TNFAIP3 TNFAIP6 TNFRSF9 TNFSF15 TNFSF9 TNIP1 TNIP3 TRAF1 TRIP10 ZBTB10

Column: 41598_2020_64431_MOESM8_ESM.xlsx-WS_E_100_genes_in_RefC_SupFig5-Unnamed_15
Caption: Supplementary Table 7
Genes (85): ADAM7 APBA2 BTN1A1 CCL16 CCL8 CD69 CENPU CXCL10 CXCL11 CXCL9 DEFB1 FAP FASLG FOXA1 GCG GZMA H2AC16 H2AC17 H4C1 HERC5 HESX1 ICAM4 ICOS IFIT2 IFITM1 IFNA1 IFNA10 IFNA14 IFNA16 IFNA17 IFNA2 IFNA21 IFNA4 IFNA5 IFNA7 IFNA8 IFNB1 IFNG IFNW1 IL12A IL2 KIF14 KLRD1 LAG3 LDHAL6B LTA LY9 MDC1 MNDA MS4A5 MSR1 MYBL1 NDNF NSUN6 OSR2 PDZK1 PF4 PLAAT4 PLEKHS1 PLS1 PLSCR2 PMCH POLG2 POU3F1 PPEF2 PRF1 PRG2 PRRG4 PSMD5 RBBP6 RGS13 SCD5 SCUBE2 SERPINB10 SERPING1 SPATA1 SST SYNE2 TAC1 TECTA TNFSF10 TOX USP18 XCL1 ZBP1

Column: 41598_2020_64431_MOESM8_ESM.xlsx-WS_E_100_genes_in_RefC_SupFig5-Unnamed_16
Caption: Supplementary Table 7
Genes (94): AGRN AIM2 APOBEC3B APOL6 ATP10A AXL BLNK CCL2 CCL8 CCR5 CD2AP CD69 CMTR1 CTSL CUL1 CXCL10 CXCL11 DDX60 DEFB1 DHX58 EGR2 EGR3 EIF2AK2 ENPP2 ETV7 FANCL FFAR2 GBP1 GMPR GPR18 HEG1 HERC5 HERC6 HESX1 IFI27 IFI35 IFI44 IFI44L IFI6 IFIH1 IFIT1 IFIT2 IFIT3 IFIT5 IFITM1 IFITM2 IFITM3 IGF2BP3 IRF7 ISG15 ISG20 JUP KMO LAP3 LGALS3BP LY6E MT2A MX1 MX2 OAS1 OAS2 OAS3 OASL OTOF PARP12 PLAC8 PLSCR1 RABGAP1L RGL1 RIGI RSAD2 RTP4 SAMD4A SAMD9 SCO2 SERPING1 SIGLEC1 SP110 SPATS2L STAP1 STAT1 TAP1 TDRD7 TMEM255A TNS1 TOR1B TRIM14 TRIM22 TRIM5 UBE2L6 USP18 XAF1 ZBP1 ZCCHC2

Column: 41598_2020_64431_MOESM8_ESM.xlsx-WS_E_100_genes_in_RefC_SupFig5-Unnamed_17
Caption: Supplementary Table 7
Genes (93): ADAM28 AIM2 APOL6 AQP9 ATP10A CCR1 CCR5 CD2AP CD69 CDKN1A CLEC10A CMTR1 CXCL10 CXCL11 DDB2 DDX60 DHX58 EIF2AK2 ENPP2 EPHB2 FDXR FFAR2 GBP1 GMPR GPR18 H1-2 H2AC17 H2AC6 HERC5 HERC6 HESX1 IFI27 IFI35 IFI44 IFI44L IFI6 IFIH1 IFIT1 IFIT2 IFIT3 IFIT5 IFITM1 IRF7 ISG15 ISG20 JUP LAP3 LGALS2 LGMN LMNB1 LY6E MAP3K7CL MRPL42 MS4A4A MT1F MT1H MT1X MT2A MX1 MX2 OAS1 OAS2 OAS3 OASL PLA2R1 PLSCR1 RGL1 RIGI RNASE2 RNASE6 RSAD2 RTP4 SAMD4A SAMD9 SCO2 SDC3 SELL SERPING1 SIGLEC1 SPATS2L STAT2 TAP1 TFEC TMEM255A TOR1B TRIM22 TRIM5 UBE2L6 USP18 VEGFA XAF1 ZBP1 ZCCHC2

Column: 41598_2020_64431_MOESM8_ESM.xlsx-WS_E_100_genes_in_RefC_SupFig5-Unnamed_19
Caption: Supplementary Table 7
Genes (94): ACKR3 AEN BCL2A1 C1QTNF1 CCL20 CCL23 CCL4 CCL5 CD38 CD40 CFB CLGN CSF3 CXCL6 CYP27B1 CYP7B1 DNAAF1 EBI3 EHD1 F3 FERMT2 FFAR2 FJX1 FPR2 G0S2 GBP1 GCH1 GPR132 GPR31 HAS1 HCAR3 HES1 HEY1 HPN HRH1 HS3ST3B1 IL12B IL15RA IL1B IL1RN IL23A IL2RA IL36G IL6 IL7R INHBA ISG20 ITGB8 KANK1 KCNJ2 KCNN4 KMO LAMB3 LIMK2 LYPD3 MAMLD1 MAP3K4 MFHAS1 MMP10 MSC MYO10 NDP NR4A3 NXN OASL PDE4B PDSS1 PLAC8 PLAT PPP1R17 PTGS2 PTX3 RASGRP1 S100A3 SCN1B SLAMF1 SLAMF7 SLC1A3 SLC22A1 SLC7A5 SLCO4A1 SOCS1 STAT4 STEAP1 TNC TNFAIP6 TNFRSF21 TNFRSF4 TNFRSF9 TNIP3 TRAF1 TRAF3IP2 UPB1 WNT5A

Column: 41598_2020_64431_MOESM8_ESM.xlsx-WS_E_100_genes_in_RefC_SupFig5-Unnamed_20
Caption: Supplementary Table 7
Genes (91): AKAP12 ANXA3 APOL1 APOL6 ATF3 ATP1B2 BCL2L14 BLNK BMAL2 C4BPA CBR3 CCL13 CCL2 CCL7 CCL8 CCNA1 CD69 CFH CH25H CREM CTSL CXCL10 CXCL11 CXCL9 DEFB1 DUSP5 EGR2 ENPP2 ETV7 FCGR1A FERRY3 FZD5 GADD45B GBP1 GCLM GEM GK GK3 HCAR3 HERC5 HESX1 HLX HOMER1 ICAM1 IDO1 IFIT2 IFIT3 IL6 IL7 IRF1 IRF7 JAG1 KCNJ2 LAMP3 LIMK2 MAF MAFF MRC1 NLRP2 OASL OPTN P2RY14 PDE4B PDGFRA PGAP1 PIM1 PLOD2 PLSCR4 PRR5L RGL1 RGS1 RHOH RIGI RNF19B RSAD2 SAMD4A SBNO2 SERPING1 SLAMF8 SLCO4A1 SOCS1 STAP1 STEAP4 TAP1 TBC1D30 TBC1D31 TBX21 TEX30 TRIM25 VAMP5 VPS9D1

Column: 41598_2020_64431_MOESM8_ESM.xlsx-WS_E_100_genes_in_RefC_SupFig5-Unnamed_21
Caption: Supplementary Table 7
Genes (94): ADRB2 AMOTL2 APOL1 APOL6 ARID5A ATF3 BATF BCL2L14 BLNK CBR3 CCL13 CCL2 CCL7 CCL8 CCNA1 CD69 CH25H CNP CTSL CXCL10 CXCL11 CXCL9 DEFB1 DNAAF1 DUSP5 EMP1 ENPP2 ETV7 FCGR2B FFAR2 GADD45B GBP1 GK GK3 HAMP HCAR3 HEG1 HERC5 HERC6 HESX1 IDO1 IFIH1 IFIT1 IFIT2 IFIT3 IFIT5 IFITM1 IL1RN IL6 IL7 IRF1 IRF4 IRF7 ISG15 ISG20 LAMP3 MAFF MAP2K6 MRC1 MX1 OASL OPTN P2RY14 PDGFRL PGAP1 PIM1 PLSCR4 RASGRP3 RGL1 RGS1 RHOH RIGI RIPK2 RSAD2 RTP4 SAMD4A SAMD9 SERPING1 SFT2D2 SLAMF1 SLC1A3 SLCO4A1 SOBP SOCS1 STAP1 TAP1 TDRD7 TMEM255A TNFSF10 TNIP3 TRIB2 TRIM25 USP18 ZBP1

Column: 41598_2020_64431_MOESM8_ESM.xlsx-WS_E_100_genes_in_RefC_SupFig5-Unnamed_22
Caption: Supplementary Table 7
Genes (92): ABCA6 ACVR2A ADA ADAMDEC1 APOL3 ARID5B ATF5 B4GALT5 BMAL2 BTG3 CASP5 CCL20 CCL23 CCL4 CDK1 CFB CHST7 CMKLR1 CXCL1 CXCL2 CXCL3 CXCL8 DNAAF1 DRAM1 EBI3 EHD1 ESPL1 FEZ1 FFAR2 G0S2 GRAMD2B HCAR3 HIVEP1 HIVEP2 ICAM1 IL18 IL1RN IL6 KANK1 KCNA3 KCNJ2 KCNK5 KMO LAMB3 LAMP3 LPL LRRC32 MARCHF3 MARCKS MGLL MN1 MREG MSC NFKB1 OLR1 OPTN PDE4B PDE4DIP PLA1A PPP1R17 PTGES PTGIR RAPGEF2 RPA4 SCN1B SDC4 SLAMF7 SLC11A2 SLC1A3 SLC2A6 SLC39A8 SLC7A5 SMG9 SRC STAT4 STEAP4 TBC1D30 TNFAIP2 TNFAIP6 TNFRSF4 TNFRSF9 TNIP1 TNIP3 TRAF1 TRIM36 TRIP10 UPB1 VILL WNT5A WNT5B ZBTB10 ZHX2

Column: 41598_2020_64431_MOESM8_ESM.xlsx-WS_E_100_genes_in_RefC_SupFig5-Unnamed_23
Caption: Supplementary Table 7
Genes (91): ADGRE1 AMIGO2 ASNS BCL2A1 CCL1 CCL2 CCL20 CCL23 CCL7 CCL8 CD38 CEMIP CSF3 CXCL6 CYB5R2 DNAAF1 DRAM1 EBI3 EHD1 ENPP2 F3 FEZ1 FFAR2 FPR2 G0S2 GADD45B GNG11 HAS1 HDAC9 HEY1 IDO1 IL12B IL15RA IL23A IL36G IL6 IL7 IL7R INHBA ITGB8 KANK1 KCNE5 KCNJ2 LAMB3 LAMP3 LCP2 LRIG1 MAMLD1 MAP3K4 MAP3K5 MET MGLL MMP14 MREG MT1F MT1HL1 MT1X MT2A NDP PDE4B PDE4DIP PHACTR1 PIM1 PIM2 PKIG PLAC8 PLAT PLAU PTGS2 RASGRP1 RIPOR2 SCG5 SLAMF1 SLAMF7 SLC7A5 SLC7A7 SLCO4A1 SOCS1 STAT4 STK26 TFPI2 TNC TNFAIP6 TNFRSF4 TNIP3 TRIP10 TSC22D1 UPB1 UXS1 WNT5A WNT5B

Column: 41598_2020_64431_MOESM8_ESM.xlsx-WS_E_100_genes_in_RefC_SupFig5-Unnamed_24
Caption: Supplementary Table 7
Genes (88): ACSL1 ACSL5 ADM ADPRH ALCAM AREG BCL2A1 BID BYSL BZW2 CASP5 CCL2 CCL20 CCL23 CCL4 CCL7 CCL8 CD40 CDC42EP2 CTPS1 CXCL1 CXCL6 DDX21 DNAAF1 EHD1 ETV5 F3 FERMT2 FFAR2 FOSL1 G0S2 GCH1 GPR35 HAMP HCAR3 HEY1 HS3ST3B1 HSP90AB1 ICOSLG IL1B IL1RN IL6 IL7R KANK1 KCNN4 KMO LILRA5 MAFF METTL1 MSC MYC NAMPT NFKB1 NME1 NOC3L NOP16 PDE4B PDSS1 PHLDA1 PHLDA2 PLAUR PPIF PTGS2 PTX3 RANBP1 RRP15 SDF2L1 SERPINB9 SLAMF7 SLC1A3 SLC39A8 SLC7A1 SLC7A5 SLCO4A1 SRC STAT4 STEAP4 THBD TNF TNFAIP6 TNFRSF4 TNFSF8 TNIP1 TNIP3 TOMM22 TRAF1 WNT5A WTAP

Column: 41598_2020_64431_MOESM8_ESM.xlsx-WS_E_100_genes_in_RefC_SupFig5-Unnamed_25
Caption: Supplementary Table 7
Genes (96): ABCG2 ADAM19 ALOX15 AQP3 ASGR2 ATP1B1 B3GALNT1 BATF3 BCAR3 BCL7A BLVRB BMAL2 CALCRL CAMTA1 CAT CCL17 CCL23 CD180 CD1A CD1B CD1C CD1D CD1E CD209 CHCHD7 CIITA CISH CLEC10A CLIC2 CTNNAL1 CTSC CXCL14 CXCR2 DHCR24 ENPP2 EPAS1 ESPL1 EVL F13A1 FABP4 FAM162A FAR2 FCER1A FCER2 FCGR2B FGD2 GAS6 GFRA2 GGT5 GOLM1 HACD1 HLA-DRB4 HOMER2 HOPX HSD11B1 HSPB1 IL17RB IL1R2 IL1RN IL3RA INSM1 IRF4 ITGAM ITGB7 JAG1 LIPA MAF MAOA MAP2K6 MRC1 MREG MS4A4A MS4A6A NCAPH NDP NFE2 PALLD PLCXD1 PRKCA PRR16 RAB38 RHOF SCD SLC27A3 SOCS1 SORT1 SPINT1 SPINT2 STMN1 TGM2 TIMP4 TMC6 TMEM255A TOX WNT5A WNT5B

Column: 41598_2020_64431_MOESM8_ESM.xlsx-WS_E_100_genes_in_RefC_SupFig5-Unnamed_26
Caption: Supplementary Table 7
Genes (93): ACAP1 ACP3 ADGRA2 ADGRE1 ANXA3 AQP3 ARHGAP12 ARNT2 ATP2B4 BATF C1RL CASP5 CCL8 CEMIP CHCHD7 CHI3L2 CPM CR1 CX3CR1 CXCL13 DENND2D DSC2 EDNRB EHD1 ENPP2 ETV5 F13A1 F5 FCGR1A FFAR2 FJX1 FKBP5 FPR2 FZD2 FZD5 GADD45B GAS6 GPR85 HAMP HEG1 HMGN5 HPGD IFI16 IFITM2 IFITM3 IL10 IL1RN IL21R IL7 IL7R LILRA3 LILRA5 LILRA6 LIMK2 LITAF LMNB1 MAP3K6 MARCHF1 MARCO MCTP2 MGAT4A MS4A4A MS4A6A MUC1 MYO7A NFE2 NKG7 OLFML2B PDCD1LG2 PDGFA PIM1 PLSCR4 PRKCH PROS1 PTPN2 PTX3 RASSF4 RUBCNL SLAMF1 SLC16A10 SLC16A7 SLC1A3 SLCO4A1 SOCS1 SPP1 STEAP3 TIMP4 TLR7 TLR8 TNFSF18 TNIP3 UGCG VPS9D1

Column: 41598_2020_64431_MOESM8_ESM.xlsx-WS_E_100_genes_in_RefC_SupFig5-Unnamed_27
Caption: Supplementary Table 7
Genes (86): A2M ABCG1 ALDH5A1 APOC1 APOE BCAR3 BHLHE41 BTN3A3 C1QB C3 CBX7 CCL22 CDKN1C CETP CFD CFP CHI3L1 CHIT1 CIITA CLEC10A CLIC2 COBLL1 CPM CTSF CXCL12 CXCR4 CYBRD1 CYP27A1 CYTL1 DHRS9 DNASE2B DPEP2 ELANE EYA2 FABP4 FCGR2B FCMR FOXO1 GALNT14 GPRC5B GPX3 HLA-DPB1 HLA-DQA1 HLA-DRB4 HS3ST2 HTR2B IQCK JUP KCNMA1 KLHL21 MAK MDM2 MMP7 MREG MYLIP NINL NME8 NR1H3 P2RX7 PADI2 PDE4B PDGFC PDK4 PELI2 PHACTR1 PIK3IP1 PLA2G4C PLPP3 PLXNA1 RARRES1 RASL10A SDC3 SDS SEL1L3 SERPINF1 SERPING1 SLC29A1 SLC29A3 SLC47A1 SMPDL3A SPARC SPATA7 SPTLC3 SRGAP3 ST6GALNAC2 TMEM140

Column: 41598_2020_64431_MOESM8_ESM.xlsx-WS_E_100_genes_in_RefC_SupFig5-Unnamed_28
Caption: Supplementary Table 7
Genes (92): ACE ACOT7 ALOX15 ANKEF1 ARID5B BATF3 CCL13 CCL17 CCL18 CCL2 CCL23 CCL24 CCL8 CD1E CD40 CDR2L CFP CHCHD7 CISH CKB CLEC10A CLEC4A CLIC2 CRIP1 CTNNAL1 CTNS DACT1 EFHD2 EGR2 ENPP2 F3 FAR2 FCER1A FCER2 FGF13 FGL2 FN1 FRMD4A FZD3 G0S2 GGT5 HOMER2 HOPX HRH1 HSD11B1 HSPG2 IL17RB IL21R IL27RA IL3RA IPCEF1 IRF4 JAG1 KLF4 LY75 MAOA MAP1S MYC NCAPH NME8 P2RY13 P2RY14 PALLD PCSK5 PDCD1LG2 PSD3 PTGER2 PTGS1 PTPRE QPCT QPRT QSOX1 QTMAN RAB33A RAMP1 RASGRP1 RNF19B S100B SCARB1 SCN9A SERPINB9 SLAMF1 SOCS1 SPINT2 ST6GAL1 SYT17 TJP2 TMEM176A TSPAN7 TTC9 VDR WNT5B

Column: 41598_2020_64431_MOESM8_ESM.xlsx-WS_E_100_genes_in_RefC_SupFig5-Unnamed_29
Caption: Supplementary Table 7
Genes (97): ABCC3 ACKR3 ADA ADGRE1 APOA2 AQP3 ARID5B BATF3 C1QA C1QB C3 CALML4 CASP5 CCDC68 CCNE1 CD79B CDKN1C CENPE CETP CHST2 CHST7 CKB CKS1B CLIC2 CSF1R CTSL CYFIP2 CYTIP DUSP5 EPS8 EVL FCGR3B GPR137B GPR20 GUCY1A1 GUCY1B1 H4C11 HEG1 HES1 HLA-DQA1 HOXA1 HSPB1 ICAM4 IFITM1 IL21R IL3RA INSIG1 KIF21B KIFAP3 L1TD1 LBH LTB MARCKSL1 MERTK MGLL MLC1 MS4A4A MSR1 MTSS1 MYO10 NEURL1 NKG7 NR4A1 P2RY10 PAPSS2 PDE8B PHTF2 PLAGL2 PLPPR4 PPP1R17 PRR5 PRR5L PTGDR2 PTP4A3 PTPN13 RBBP8 RHOC RHOF S100B SAXO6 SCRN1 SEMA4C SETBP1 SFTPD SGPP1 SIK1 SLAMF7 SLC16A7 SNED1 SYT17 TAGLN TCF7L2 TEP1 TNFRSF8 TTC9 UST UTRN

Column: 41598_2020_64431_MOESM8_ESM.xlsx-WS_E_100_genes_in_RefC_SupFig5-Unnamed_31
Caption: Supplementary Table 7
Genes (97): AIM2 APOBEC3B ARC AREG ATF3 ATP8B4 BCAT1 BMAL2 CA2 CCL20 CCL4 CDC20 CDC45 CTLA4 CXCL13 CXCL8 DRC9 DSCC1 DUSP5 DUSP6 EGR1 EGR2 EGR3 EIF1AY ELL2 EMP1 ENPP1 EPAS1 EVI5 FABP5 FERMT2 FOSL1 GEM GK GK3 GLDC GNA15 GNG4 GPR87 GZMB HILPDA HJURP HMMR HMOX1 IER3 IFNG IL10 IL1R1 IL1R2 IL2 IL21 IL22 IL26 IL3 IRF4 KIF14 LIF MAFF MAP3K8 NAMPT NCAPH NCS1 NFIL3 NR4A3 NTRK1 PBK PDGFA PHLDA1 PHLDA2 PPARG PXDC1 RAD51 RBBP8 RGS16 RPS4Y1 RRAD RRM2 SDC4 SLC27A2 SLC35F5 SLC7A5 SLCO4A1 SPC25 TAC1 THBS1 TLCD3A TNF TNFRSF9 TNS3 TRIB1 TUBB6 TYMS UBE2C VDR VEGFA ZBED2 ZBTB32

Column: 41598_2020_64431_MOESM8_ESM.xlsx-WS_E_100_genes_in_RefC_SupFig5-Unnamed_32
Caption: Supplementary Table 7
Genes (95): AREG ATP9A BCL2A1 CAV1 CCL1 CCL20 CCL4 CD200 CD40LG CEMIP2 CRTAM CST6 CTPS1 CTTN CXCL8 DGKI DUSP2 EGR1 EGR2 EGR3 EHD4 EMP1 FABP5 FOS FOSL1 FOSL2 GCNT1 GEM GFRA2 GNAI1 HK2 IER3 IL10 IL1RN IL2 IL21 IL22 IL23A IL24 IL26 IL3 IL4 INHBA INSM1 IRF8 KDM6B LIF LTA LTBP4 MET NAB2 NAMPT NCS1 NETO2 NR4A1 NR4A2 NR4A3 NTRK1 ODC1 PGGHG PHLDA1 PMP22 PRRX2 PRSS23 PTGS2 PUS7 QPCT RAI2 REL RGCC RGS16 RHOB RNF19A RUBCNL SAMD4A SLC19A2 SLC35G2 SLC43A3 SLC7A5 SMOX SPAG1 SPP1 SPRY1 TBC1D4 TGIF1 TNF TNFRSF9 TNFSF14 TNIP3 TNS3 TSPAN13 XCL1 ZBED2 ZBTB32 ZEB2

Column: 41598_2020_64431_MOESM8_ESM.xlsx-WS_E_100_genes_in_RefC_SupFig5-Unnamed_33
Caption: Supplementary Table 7
Genes (94): AMIGO2 ANK3 AREG ARMC9 BACH2 BCL2A1 C3orf52 CCL1 CCL20 CCL4 CD160 CD200 CD55 CD83 CGA CRTAM CST6 CXCL3 CXCL8 DUSP2 EGR2 EGR3 ELL2 EMP1 ENC1 F5 FOS FOSB FOSL1 FOSL2 GEM GNAI1 GNG4 HOMER1 IER3 IFNG IL10 IL12RB2 IL1RN IL2 IL21R IL3 IL4 IL5 IL9 INHBA INSM1 IRF4 KDM6B LRIG1 LRRC8B MAFF MET MYC NCS1 NR4A1 NR4A2 NR4A3 NTRK1 ODC1 PGGHG PLK2 PLS3 PRSS23 PTGS2 PUS7 REL RGCC RGS16 RHOB RRAD SAMD4A SDC4 SGK1 SIK1 SLC19A2 SLC7A5 SPAG1 SPRY1 STAT5A SV2C TAC1 TBC1D4 TNF TNFRSF9 TNFSF14 TNFSF9 TNIP3 TNS3 TRIB1 TSPAN13 XCL1 ZBED2 ZBTB32

Column: 41598_2020_64431_MOESM8_ESM.xlsx-WS_E_100_genes_in_RefC_SupFig5-Unnamed_34
Caption: Supplementary Table 7
Genes (97): ARFIP1 ATP10D AUH BCL2 CARD8 CATSPERB CCL22 CCL4 CD96 CDK19 CXCL10 CXCL11 CXCL9 DDX60 DHX58 DMXL1 DOCK10 DPP4 EGR1 EGR2 EGR3 EHBP1 ENOX2 FUT8 GART GBP1 GIMAP4 GIN1 GRAMD1C HBEGF HDAC4 HERC4 HERC6 HSD17B4 ICE2 IFI35 IFI44 IFI44L IFIT1 IFNG IL32 IRF2 IRF7 ITGA1 ITPR1 ITPR2 KRCC1 KYNU LAMP3 LIF LYST MARCKS MX1 MX2 MYBL1 NCDN NEK1 NME7 NR4A1 OAS1 OAS2 OAS3 PDE6D PDLIM5 PIGF PIGN PKIA PKP4 PLSCR1 PMS1 PTGER2 RIGI RNF170 RSAD2 S100PBP SKAP2 SLF2 SMARCAL1 SOCS2 STAT1 STK3 TFEC TMCO6 TNF TNFRSF9 TNFSF10 TNFSF4 TRAPPC12 TRIM14 TRIM5 TTF2 UGDH USP18 WDR19 XAF1 XCL1 ZBED2

Column: 41598_2020_64431_MOESM8_ESM.xlsx-WS_E_100_genes_in_RefC_SupFig5-Unnamed_35
Caption: Supplementary Table 7
Genes (84): ADA2 ADM AMPD1 AQP3 ARSA ATXN1 B9D1 BTN1A1 CAV1 CD27 CD38 CD59 CD9 CDKN2C CHST2 CKAP4 DHRS9 DNAJB9 DNAJC3 ELL2 EXT1 FKBP11 FRZB GADD45A GPER1 H4C8 HSPA13 HSPA5 IL17RB IL6R IQGAP2 ITGA6 ITM2C KANK1 KCNN3 KDELR3 MAN1A1 MANEA MANF MBNL2 MGLL MGST2 MYDGF MYO1D MZB1 NANS NFIL3 NT5DC2 NUCB2 PDIA4 PPCDC PRDX4 PSEN2 QPCT QPRT RBM47 RGCC RGS13 RGS2 RNGTT RRBP1 SDC1 SDF2L1 SEC14L1 SEC24D SEMA4A SLAMF7 SPAG4 SPATS2 SSR4 TCEAL9 TMEM45A TNFRSF17 TP53I3 TRAM2 TRIB1 TRPM4 UAP1 UBE2J1 UGGT2 VDR WIPI1 XBP1 ZNF215

Column: 41598_2020_64431_MOESM8_ESM.xlsx-WS_E_100_genes_in_RefC_SupFig5-Unnamed_36
Caption: Supplementary Table 7
Genes (94): ABCA6 ADAMDEC1 AHNAK AIM2 ANK3 ANXA2 ATP1B1 ATXN1 BHLHE41 BMPR1A CALHM2 CAPN2 CCL5 CCR1 CD2 CD27 CD3D CD86 CDC42EP3 CEP15 CLIP2 COCH COL4A3 COL4A4 CORO1B CRIP1 CXCR3 DAAM1 FAS FGD6 GIMAP4 GIMAP6 GPR183 GRAMD1C HLA-DQA1 HOPX HOXA1 ICA1 ICOS IL1R1 IL2RB IL32 IL6R IL7R ITGAM ITGAX ITGB1 ITK ITM2A KCNN4 KCTD12 KLRB1 LAT LCP2 LGALS1 MAF MARK1 MFHAS1 NCOR2 NCR3 NFIL3 NIBAN1 NINL OSBPL10 P2RY13 PDE4D PRKCH PTCH1 RASGRP1 RIC8B RNASE4 RNF144A RNGTT SCRN1 SGPP1 SIRPG SLC35D2 SMCO4 SRGN SSPN SYBU TESC THEMIS2 TIAM1 TJP2 TMEM14A TNFSF11 TOX TRAT1 VIM YME1L1 ZBTB32 ZBTB38 ZC2HC1A

Column: 41598_2020_64431_MOESM8_ESM.xlsx-WS_E_100_genes_in_RefC_SupFig5-Unnamed_37
Caption: Supplementary Table 7
Genes (96): AFF2 AICDA ASB13 ASPM AURKB BIK BRIP1 BUB1B CAMK1 CAMP CBS CCNB1 CCNB2 CD27 CD38 CDC20 CDC45 CDCA3 CDCA8 CDK1 CDKN2C CDKN3 CDT1 CENPE CENPU CEP15 CEP55 DAAM1 DLGAP5 DMXL2 DSCC1 E2F8 FGD6 FKBP5 FOXM1 GCHFR GINS2 GPSM2 HJURP HMCES HMMR IGF2BP3 KANK1 KANK2 KCNN3 KIF11 KIF20A KIF23 KIF4A KIFC1 LOXL2 MCM10 MELK MET MKI67 MME MYBL1 MYBL2 MYRIP NCAPG NCAPH NIBAN1 OIP5 PBK PCLAF PDGFD PLK1 POU4F1 PRC1 PRKAR2B PTTG1 RAD51 RGS13 RNF19B RRM2 SEC14L1 SEMA4A SHCBP1 SLC1A1 SPRED2 STX11 SUGCT SYBU TJP2 TK1 TNFSF8 TOP2A TOX TPX2 TUBB2A TYMS UBE2C UCHL1 VDR WEE1 ZWINT

Column: 41598_2020_64431_MOESM8_ESM.xlsx-WS_E_100_genes_in_RefC_SupFig5-Unnamed_38
Caption: Supplementary Table 7
Genes (90): ABCB4 ACVR2A ADA2 ADAMDEC1 ADRA2A AIM2 ATP10A BGN BRINP1 C3 CADM3 CAMK2N1 CCN4 CD177 CFH CH25H CHN1 CLEC11A COL15A1 COL16A1 COL21A1 COL5A1 CPVL CRABP2 CTSC CXCL14 CYP19A1 CYP7B1 DAAM2 DCHS1 DHCR24 EGFL6 EMILIN1 ENOX1 EYA1 FBLN5 FMO1 FMO2 FMOD GDF10 GGT5 GLT8D2 GPM6B GUCY1B1 HOXB13 IGF1 IGFBP2 IL6 ITM2C JAM2 KIF5C KRT19 LHX2 LMOD1 LSAMP LYZ MFAP2 MYCL MYO1D NMB NRN1 NRP2 PPL PTGER3 PTPRD RAB38 RARRES2 RGCC RGS13 RGS7 RRM2 SALL1 SCN1A SERPINH1 SGCG SIRAL2 SLC1A3 SOD3 SPON1 STK32B TCF21 TESC TGM2 TLE2 TNFSF10 TOX TPSB2 TRAF2 XPNPEP2 ZFPM2

Column: 41598_2020_64431_MOESM8_ESM.xlsx-WS_E_100_genes_in_RefC_SupFig5-Unnamed_39
Caption: Supplementary Table 7
Genes (92): ACKR1 ADGRG2 ALDH1A1 ALOX5 ALOX5AP APOC1 APOLD1 ARHGDIB BST2 C1QA C1QB C3AR1 C5AR1 C7 CCL4 CD14 CD163 CD74 CDO1 CFH CLIC5 CRTAC1 CXCL8 CXCR4 CYP4B1 DEFB1 F13A1 FABP4 FCGR2B FKBP5 FOLR2 FOS FOSB FOXO1 FZD10 GADD45B GIMAP4 GIMAP6 GPR183 GPX3 HAS1 HBEGF HCLS1 HLA-DRA HSPA6 ICAM2 ITGA6 ITM2A KLF2 KLF9 LAPTM5 LILRB5 LYVE1 LYZ MAP7 MARCO MERTK MGP MRC1 MS4A4A MSR1 MT1F MT1M MT1X MYH11 NCF2 NDRG2 PCK1 PDE4B PELI1 PTPRC RGCC RGS1 RGS2 RGS5 RNASE1 RNASE6 RRAGD S100A8 SOX5 SPARCL1 TCIM THBS4 TLR2 TMEM100 TOX3 TRHDE TSC22D3 TYROBP UCP2 VSIG4 VWF
